Paper: PMC6731210 (part 7 of 8)
Source: Rummagene, which extracts columns of genes from supplementary tables. Genes are given as human symbols even where the study used another organism, and not in the table's order.

Column: mmc3.xlsx-fdr_cc_mm-Unnamed_46
Caption: BiNGO analysis of enriched DEGs
Genes (6): PKIG, CEP89, PLXNA3, TMEM80, SPRYD4, ZNF589

Column: mmc3.xlsx-fdr_cc_mm-Unnamed_47
Caption: BiNGO analysis of enriched DEGs
Genes (7): AGA, DZIP3, PCSK1, MCL1, OTX1, EML1, VEGFC

Column: mmc3.xlsx-fdr_cc_mm-Unnamed_48
Caption: BiNGO analysis of enriched DEGs
Genes (6): CDK16, FUOM, PSME2, TECR, ATP6V1D, RIT1

Column: mmc3.xlsx-fdr_cc_mm-Unnamed_49
Caption: BiNGO analysis of enriched DEGs
Genes (8): ANXA8L1, ZNF100, PYM1, ASIC3, MIA2, IDNK, GSDME, EPGN

Column: mmc3.xlsx-fdr_cc_mm-Unnamed_50
Caption: BiNGO analysis of enriched DEGs
Genes (9): NBDY, NUDT8, PRKAG2, CGGBP1, ANXA8L1, SECTM1, DGLUCY, PRXL2C, ANKZF1

Column: mmc3.xlsx-fdr_cc_mm-Unnamed_51
Caption: BiNGO analysis of enriched DEGs
Genes (8): HACD1, TGFB2, SF3A2, TTC3, EMC4, AKR1B1, ZNF45, FANCF

Column: mmc3.xlsx-fdr_cc_mm-Unnamed_52
Caption: BiNGO analysis of enriched DEGs
Genes (9): LRFN3, ACBD5, TDRP, NDE1, HOXC13, TTYH3, PTPRJ, MEAK7, SGSM2

Column: mmc3.xlsx-fdr_cc_mm-Unnamed_53
Caption: BiNGO analysis of enriched DEGs
Genes (9): PCSK6, SPTSSA, MED16, AGL, EFCAB7, CACHD1, P4HA3, LXN, SMAD3

Column: mmc3.xlsx-fdr_cc_mm-Unnamed_54
Caption: BiNGO analysis of enriched DEGs
Genes (9): EPHX2, PTPRF, BCL3, VSIR, PRSS36, BBC3, KANSL1L, SHOX2, NEK10

Column: mmc3.xlsx-fdr_cc_mm-Unnamed_55
Caption: BiNGO analysis of enriched DEGs
Genes (8): PLXNB2, PANX1, EEIG2, ARHGAP29, ADAT2, IMMP2L, KIAA1958, EMC7

Column: mmc3.xlsx-fdr_cc_mm-Unnamed_56
Caption: BiNGO analysis of enriched DEGs
Genes (8): KTN1, TDRD7, IQGAP2, GDA, NHSL1, PANX2, CTSL, CPE

Column: mmc3.xlsx-fdr_cc_mm-Unnamed_57
Caption: BiNGO analysis of enriched DEGs
Genes (9): MAP3K3, TMEM158, MTMR4, TCP11L1, CTSH, PLXNB1, PAGE1, ARHGAP27, NHSL1

Column: mmc3.xlsx-fdr_cc_mm-Unnamed_58
Caption: BiNGO analysis of enriched DEGs
Genes (8): TCP11L1, CD36, PLAT, ZNFX1, MRPL13, NELFE, CAVIN1, CSPG4

Column: mmc3.xlsx-fdr_cc_mm-Unnamed_59
Caption: BiNGO analysis of enriched DEGs
Genes (9): REEP6, NMNAT1, ACADS, OLR1, TTF2, SMAD6, CAVIN3, GATD1, UGT8

Column: mmc3.xlsx-fdr_cc_mm-Unnamed_60
Caption: BiNGO analysis of enriched DEGs
Genes (6): ACSF2, PLEKHA6, GRAMD2B, PROSER3, VEPH1, ZNF488

Column: mmc3.xlsx-fdr_cc_mm-Unnamed_61
Caption: BiNGO analysis of enriched DEGs
Genes (7): ARHGAP33, LRRC45, CFAP263, GATD1, BCL2L1, ABCA2, PRDM1

Column: mmc3.xlsx-fdr_cc_mm-Unnamed_62
Caption: BiNGO analysis of enriched DEGs
Genes (8): IFT140, HACE1, NR4A1, DUSP4, CELSR2, RGMB, WDR4, ATP5F1C

Column: mmc3.xlsx-fdr_cc_mm-Unnamed_63
Caption: BiNGO analysis of enriched DEGs
Genes (7): CTU1, ETS2, PMM1, NOTUM, KIF18A, SYNE1, DUSP5

Column: mmc3.xlsx-fdr_cc_mm-Unnamed_64
Caption: BiNGO analysis of enriched DEGs
Genes (8): MRPL23, FER, ZNF573, LOXL1, DUSP2, PIP5KL1, CMSS1, VWA5A

Column: mmc3.xlsx-fdr_cc_mm-Unnamed_65
Caption: BiNGO analysis of enriched DEGs
Genes (6): GSTO2, GHDC, TP53I3, TNPO1, COL1A1, ACTG2

Column: mmc3.xlsx-fdr_cc_mm-Unnamed_66
Caption: BiNGO analysis of enriched DEGs
Genes (9): STAC2, TGM1, ZNF480, ATG16L2, CHPF, CD46, ITPKB, FERMT1, ZNF761

Column: mmc3.xlsx-fdr_cc_mm-Unnamed_67
Caption: BiNGO analysis of enriched DEGs
Genes (8): TUSC3, PLAU, MIMS1, TGFBI, IFT140, EIF5, PHACTR4, NEK10

Column: mmc3.xlsx-fdr_cc_mm-Unnamed_68
Caption: BiNGO analysis of enriched DEGs
Genes (7): ENPP1, IRS1, CLASRP, KIAA1958, DUSP1, OAF, CAPS2

Column: mmc3.xlsx-fdr_cc_mm-Unnamed_69
Caption: BiNGO analysis of enriched DEGs
Genes (7): GRSF1, PAGE1, LYPD6B, PLEKHG4, SPHK1, RXYLT1, TUSC1

Column: mmc3.xlsx-fdr_cc_mm-Unnamed_70
Caption: BiNGO analysis of enriched DEGs
Genes (6): POPDC3, PLEKHG2, USP35, PSMG1, TGM2, IRS2

Column: mmc3.xlsx-fdr_cc_mm-Unnamed_72
Caption: BiNGO analysis of enriched DEGs
Genes (9): FERMT2, MORC4, CCDC28B, DUSP7, DOT1L, COBL, MGLL, TSEN15, GRB10

Column: mmc3.xlsx-fdr_cc_mm-Unnamed_73
Caption: BiNGO analysis of enriched DEGs
Genes (8): PLSCR1, NVL, ARK2C, HAUS5, IL4R, GREB1L, ARHGAP44, CHP1

Column: mmc3.xlsx-fdr_cc_mm-Unnamed_74
Caption: BiNGO analysis of enriched DEGs
Genes (9): RGS2, ZNF250, DMAC2, FUOM, OAF, HSPB8, MSX2, ZNF567, NEMP2

Column: mmc3.xlsx-fdr_cc_mm-Unnamed_75
Caption: BiNGO analysis of enriched DEGs
Genes (6): CAMKK1, TST, SPINK6, PLPPR3, PHLDA3, MMP17

Column: mmc3.xlsx-fdr_cc_mm-Unnamed_76
Caption: BiNGO analysis of enriched DEGs
Genes (9): SLC2A3, TMOD3, WWC3, RPS5, TUT4, ATOSB, MNT, DNAJC6, DPYD

Column: mmc3.xlsx-fdr_cc_mm-Unnamed_77
Caption: BiNGO analysis of enriched DEGs
Genes (7): DNAJB14, TDRP, FAM117B, RXYLT1, PKD1, SDHAF1, ALS2CL

Column: mmc3.xlsx-fdr_cc_mm-Unnamed_78
Caption: BiNGO analysis of enriched DEGs
Genes (7): PAPSS2, CATSPER1, EFCAB7, SLC2A6, TAP1, CAMK2N2, PLSCR4

Column: mmc3.xlsx-fdr_cc_mm-Unnamed_79
Caption: BiNGO analysis of enriched DEGs
Genes (6): SHQ1, NUFIP2, CREG1, WASHC3, JPH1, CKS1B

Column: mmc3.xlsx-fdr_cc_mm-Unnamed_80
Caption: BiNGO analysis of enriched DEGs
Genes (7): SZT2, CEBPG, VSIR, MAP7D1, DGLUCY, MOB3A, DHTKD1

Column: mmc3.xlsx-fdr_cc_mm-Unnamed_81
Caption: BiNGO analysis of enriched DEGs
Genes (8): MORC4, GPC5, PPARG, ADAM12, ZC3H7B, CACNB2, PRXL2B, MYPN

Column: mmc3.xlsx-fdr_cc_mm-Unnamed_82
Caption: BiNGO analysis of enriched DEGs
Genes (8): JPH3, PPARA, ADPRHL1, KYNU, SNX25, CLIP1, CD55, SCNN1A

Column: mmc3.xlsx-fdr_cc_mm-Unnamed_83
Caption: BiNGO analysis of enriched DEGs
Genes (8): FLOT1, CCDC159, EEF1A2, HEY1, LMF2, MICB, PAFAH1B3, ARMCX2

Column: mmc3.xlsx-fdr_cc_mm-Unnamed_84
Caption: BiNGO analysis of enriched DEGs
Genes (7): KAZN, CRYAB, GCH1, WDFY1, CLIP4, FLVCR1, PDE4A

Column: mmc3.xlsx-fdr_cc_mm-Unnamed_85
Caption: BiNGO analysis of enriched DEGs
Genes (8): POLI, DGKH, THSD4, FGFBP3, ANKS6, CDPF1, CAVIN1, ATL3

Column: mmc3.xlsx-fdr_cc_mm-Unnamed_86
Caption: BiNGO analysis of enriched DEGs
Genes (9): SAMD9, AP5B1, P2RY6, TSNARE1, NOTCH2, IKBKE, PRXL2C, CD70, ABCD1

Column: mmc3.xlsx-fdr_cc_mm-Unnamed_87
Caption: BiNGO analysis of enriched DEGs
Genes (9): SIDT2, PKN3, NOTCH3, ATAD3B, TRMT10C, RAB26, CAVIN3, NELFE, ABCC4

Column: mmc3.xlsx-fdr_cc_mm-Unnamed_88
Caption: BiNGO analysis of enriched DEGs
Genes (8): MINDY3, GNAZ, EGFL7, RFTN1, TANC2, GSTP1, SVBP, IKBIP

Column: mmc3.xlsx-fdr_cc_mm-Unnamed_89
Caption: BiNGO analysis of enriched DEGs
Genes (7): PLEKHA5, ATL1, GATB, PKDCC, KLF13, PLEKHH1, DFFB

Column: mmc3.xlsx-fdr_cc_mm-Unnamed_90
Caption: BiNGO analysis of enriched DEGs
Genes (8): PRXL2A, NOTCH1, SNX30, PDE4D, SS18, NNMT, JAZF1, MIB2

Column: mmc3.xlsx-fdr_cc_mm-Unnamed_91
Caption: BiNGO analysis of enriched DEGs
Genes (9): SLC8B1, LRRC45, AKR1C2, TUB, UBA7, SHQ1, RNF208, SLC7A2, ABHD4

Column: mmc3.xlsx-fdr_cc_mm-Unnamed_92
Caption: BiNGO analysis of enriched DEGs
Genes (8): ARAP3, FAM117B, LRRC20, PLEKHA6, HTRA3, PPIL2, FGFBP1, ABHD3

Column: mmc3.xlsx-fdr_cc_mm-Unnamed_93
Caption: BiNGO analysis of enriched DEGs
Genes (7): MYOF, RHOBTB3, PLEKHA7, URB1, SMOX, ADAT2, DOK4

Column: mmc3.xlsx-fdr_cc_mm-Unnamed_94
Caption: BiNGO analysis of enriched DEGs
Genes (7): ARID1A, NIPA1, EOGT, DHRS7, CMSS1, P2RX6, PLD1

Column: mmc3.xlsx-fdr_cc_mm-Unnamed_95
Caption: BiNGO analysis of enriched DEGs
Genes (8): P2RX4, CCDC9, SELENOW, XK, CNN3, RHOBTB1, VWA5A, PLAGL1

Column: mmc3.xlsx-fdr_cc_mm-Unnamed_96
Caption: BiNGO analysis of enriched DEGs
Genes (8): DPY19L3, SNX25, ANKS6, ODF2L, EMP1, VAPA, PXYLP1, ADAP2

Column: mmc3.xlsx-fdr_cc_mm-Unnamed_97
Caption: BiNGO analysis of enriched DEGs
Genes (7): STK17A, TMC6, MCTP2, CIBAR1, TBXA2R, NPIPB4, IRAK2

Column: mmc3.xlsx-fdr_cc_mm-Unnamed_98
Caption: BiNGO analysis of enriched DEGs
Genes (8): COQ8A, NEDD4, GRK6, ATAD1, DOCK2, BTBD3, PTGR1, RAB18

Column: mmc3.xlsx-fdr_cc_mm-Unnamed_99
Caption: BiNGO analysis of enriched DEGs
Genes (7): CD83, ABL1, TEDC2, PRTFDC1, POLR3F, TMC5, MUC16

Column: mmc3.xlsx-fdr_cc_mm-Unnamed_100
Caption: BiNGO analysis of enriched DEGs
Genes (8): USP14, GEMIN2, ABL2, AUTS2, POLR3G, VAMP8, UBA7, EGLN3

Column: mmc3.xlsx-fdr_cc_mm-Unnamed_101
Caption: BiNGO analysis of enriched DEGs
Genes (9): SLFN5, KLHL35, GOLM1, PSMA4, IGFBP6, RARRES2, ARHGEF25, TLL1, ANKRD13B

Column: mmc3.xlsx-fdr_cc_mm-Unnamed_102
Caption: BiNGO analysis of enriched DEGs
Genes (9): KLHL15, BDH1, RARRES1, CCDC61, TUSC1, KRT80, SKIL, WNT7B, RGS2

Column: mmc3.xlsx-fdr_cc_mm-Unnamed_103
Caption: BiNGO analysis of enriched DEGs
Genes (9): CCND1, DCBLD1, MYLK3, CDC42EP3, TUFT1, WDTC1, NPIPB5, TMEM230, C5AR2

Column: mmc3.xlsx-fdr_cc_mm-Unnamed_104
Caption: BiNGO analysis of enriched DEGs
Genes (7): KIF5B, SYT7, MOSPD2, SKI, ADSS1, STK10, ANKRD29

Column: mmc3.xlsx-fdr_cc_mm-Unnamed_105
Caption: BiNGO analysis of enriched DEGs
Genes (9): COL3A1, UEVLD, VEZT, MOSPD1, DDX60, WWC3, ANKRD27, CYSRT1, ZNF239

Column: mmc3.xlsx-fdr_cc_mm-Unnamed_106
Caption: BiNGO analysis of enriched DEGs
Genes (9): ZNF234, AHI1, IFI27L2, STRN4, EP300, PSORS1C1, ATP8B3, TAOK3, MPC2

Column: mmc3.xlsx-fdr_cc_mm-Unnamed_107
Caption: BiNGO analysis of enriched DEGs
Genes (9): TFPT, PIM3, GNAL, RGS9, ZMYND8, SACK1G, WFS1, SLC29A3, CCDC9

Column: mmc3.xlsx-fdr_cc_mm-Unnamed_108
Caption: BiNGO analysis of enriched DEGs
Genes (9): PALMD, SHKBP1, PDGFRB, DMAC2, ODF2L, NAT1, ZG16B, HDAC11, MAP3K6

Column: mmc3.xlsx-fdr_cc_mm-Unnamed_109
Caption: BiNGO analysis of enriched DEGs
Genes (7): PELI2, COBLL1, NT5DC2, ALPP, CENPN, OSR2, IFIT1

Column: mmc3.xlsx-fdr_cc_mm-Unnamed_110
Caption: BiNGO analysis of enriched DEGs
Genes (9): FBXW9, EBAG9, UAP1L1, RPS27L, GNB4, GBA2, SCARA3, CYBRD1, NRIP1

Column: mmc3.xlsx-fdr_cc_mm-Unnamed_111
Caption: BiNGO analysis of enriched DEGs
Genes (7): IFT27, LRIG1, TPRA1, PTGS2, YPEL3, KIAA0930, CDK7

Column: mmc3.xlsx-fdr_cc_mm-Unnamed_112
Caption: BiNGO analysis of enriched DEGs
Genes (8): ADPRHL1, SCCPDH, PTGS1, KLHL29, LIMS2, TCF4, LRIG3, PPP2R1B

Column: mmc3.xlsx-fdr_cc_mm-Unnamed_113
Caption: BiNGO analysis of enriched DEGs
Genes (6): UQCC2, CCDC159, DEGS1, PDK4, PLOD1, GGA1

Column: mmc3.xlsx-fdr_cc_mm-Unnamed_114
Caption: BiNGO analysis of enriched DEGs
Genes (7): PSMB7, SASH1, IL1RAP, AMOTL2, LMTK2, PDK3, ZFP64

Column: mmc3.xlsx-fdr_cc_mm-Unnamed_115
Caption: BiNGO analysis of enriched DEGs
Genes (8): SLC30A1, PSMB4, ALPI, TMEM230, CNOT3, EFEMP1, FAM227A, TCFL5

Column: mmc3.xlsx-fdr_cc_mm-Unnamed_116
Caption: BiNGO analysis of enriched DEGs
Genes (9): DYNC2H1, RCAN3, REPS1, IL7R, ATAD3B, CYSRT1, MOB3A, SRPX2, UEVLD

Column: mmc3.xlsx-fdr_cc_mm-Unnamed_117
Caption: BiNGO analysis of enriched DEGs
Genes (9): SRRM2, AHI1, RNF182, NPNT, UCP2, NEGR1, MAP3K8, ACAP3, SLC35E2B

Column: mmc3.xlsx-fdr_cc_mm-Unnamed_118
Caption: BiNGO analysis of enriched DEGs
Genes (6): GNB4, RNF181, CMTM3, FBN1, MR1, ZNF445

Column: mmc3.xlsx-fdr_cc_mm-Unnamed_119
Caption: BiNGO analysis of enriched DEGs
Genes (9): TNFAIP2, PDGFRL, IL15RA, S100A3, MAP3K6, EXTL3, HAGHL, ZNF532, IFT27

Column: mmc3.xlsx-fdr_cc_mm-Unnamed_120
Caption: BiNGO analysis of enriched DEGs
Genes (8): SERINC2, PHF13, ZNF224, PIAS3, ARID3A, TNFAIP3, SLC25A53, TANC2

Column: mmc3.xlsx-fdr_cc_mm-Unnamed_121
Caption: BiNGO analysis of enriched DEGs
Genes (8): DMKN, TRMT10C, KMT5C, SGPP1, AMOTL2, ATP6V0E1, MID2, RNPEPL1

Column: mmc3.xlsx-fdr_cc_mm-Unnamed_122
Caption: BiNGO analysis of enriched DEGs
Genes (9): TRABD2B, FST, CLASRP, SMAGP, PSCA, SH3YL1, PLAAT3, ARRDC3, RERG

Column: mmc3.xlsx-fdr_cc_mm-Unnamed_123
Caption: BiNGO analysis of enriched DEGs
Genes (6): HNRNPUL1, MEIS1, TMEM64, P3H2, FBXW9, TTC28

Column: mmc3.xlsx-fdr_cc_mm-Unnamed_124
Caption: BiNGO analysis of enriched DEGs
Genes (7): PDE7B, PSMB8, TMEM222, DOK4, KRT7, MINDY3, KLHDC9

Column: mmc3.xlsx-fdr_cc_mm-Unnamed_125
Caption: BiNGO analysis of enriched DEGs
Genes (8): USP35, MZF1, SSBP2, SIRAL2, CPT1C, LASP1, ZNF529, LRRC20

Column: mmc3.xlsx-fdr_cc_mm-Unnamed_126
Caption: BiNGO analysis of enriched DEGs
Genes (6): DOCK6, ABCE1, CIBAR1, ZIC2, TSACC, PSMB9

Column: mmc3.xlsx-fdr_cc_mm-Unnamed_127
Caption: BiNGO analysis of enriched DEGs
Genes (7): EFHD2, FABP5, SRCIN1, ABHD4, MAN1A1, SSBP3, MAPK8IP1

Column: mmc3.xlsx-fdr_cc_mm-Unnamed_128
Caption: BiNGO analysis of enriched DEGs
Genes (7): PSMD11, CA9, CCDC24, PLA2R1, SOWAHC, ZNF213, HLA-E

Column: mmc3.xlsx-fdr_cc_mm-Unnamed_129
Caption: BiNGO analysis of enriched DEGs
Genes (5): IFT57, NREP, PSMD14, EFHD1, POR

Column: mmc3.xlsx-fdr_cc_mm-Unnamed_130
Caption: BiNGO analysis of enriched DEGs
Genes (5): SLC27A2, FBXO46, MYBL1, ARHGEF25, KATNAL2

Column: mmc3.xlsx-fdr_cc_mm-Unnamed_132
Caption: BiNGO analysis of enriched DEGs
Genes (8): MRTFA, BLM, NPR3, TTC28, TLN2, KRCC1, HNMT, DTX3L

Column: mmc3.xlsx-fdr_cc_mm-Unnamed_133
Caption: BiNGO analysis of enriched DEGs
Genes (7): KLHL17, COL25A1, SAT1, TLN1, CNPPD1, SHROOM3, KHDRBS3

Column: mmc3.xlsx-fdr_cc_mm-Unnamed_134
Caption: BiNGO analysis of enriched DEGs
Genes (8): SLC1A1, OBSL1, DLX4, FBXO42, MYLK3, ETV1, PROSER2, TRAF2

Column: mmc3.xlsx-fdr_cc_mm-Unnamed_135
Caption: BiNGO analysis of enriched DEGs
Genes (6): SLC1A3, CREM, SLC22A4, RTN4RL2, TENT5A, CXCL16

Column: mmc3.xlsx-fdr_cc_mm-Unnamed_136
Caption: BiNGO analysis of enriched DEGs
Genes (8): ADRA2C, BTBD3, KLHL13, SYNGR3, NREP, FOXQ1, SLC22A3, RNF208

Column: mmc3.xlsx-fdr_cc_mm-Unnamed_137
Caption: BiNGO analysis of enriched DEGs
Genes (8): TENT5A, STK10, SLC1A5, FBXO46, TRANK1, ETV4, DUSP23, NHSL3

Column: mmc3.xlsx-fdr_cc_mm-Unnamed_138
Caption: BiNGO analysis of enriched DEGs
Genes (5): SESN3, ESRP2, TWIST1, MASTL, NDRG2

Column: mmc3.xlsx-fdr_cc_mm-Unnamed_139
Caption: BiNGO analysis of enriched DEGs
Genes (6): MYL12A, DDX60, FBXO41, SCMH1, ACOX3, METTL27

Column: mmc3.xlsx-fdr_cc_mm-Unnamed_140
Caption: BiNGO analysis of enriched DEGs
Genes (6): SESN2, FBXO42, ISOC1, TRABD, MYL12B, CUEDC1

Column: mmc3.xlsx-fdr_cc_mm-Unnamed_141
Caption: BiNGO analysis of enriched DEGs
Genes (6): NPHP4, SLC16A6, PXYLP1, SLC24A1, STRIP1, NHERF2

Column: mmc3.xlsx-fdr_cc_mm-Unnamed_142
Caption: BiNGO analysis of enriched DEGs
Genes (5): CUEDC1, ZNF827, PIM3, SNN, PRPH

Column: mmc3.xlsx-fdr_cc_mm-Unnamed_143
Caption: BiNGO analysis of enriched DEGs
Genes (6): KLHL29, ANKRD29, ASAP3, ARGLU1, GTF2A2, SLC25A45

Column: mmc3.xlsx-fdr_cc_mm-Unnamed_144
Caption: BiNGO analysis of enriched DEGs
Genes (6): TMEM201, CCDC134, SLC16A3, ACSS2, SPTBN2, MED30

Column: mmc3.xlsx-fdr_cc_mm-Unnamed_145
Caption: BiNGO analysis of enriched DEGs
Genes (7): ABRAXAS1, ZNF428, PRNP, SLC35E4, LUZP2, PYM1, PITX1

Column: mmc3.xlsx-fdr_cc_mm-Unnamed_146
Caption: BiNGO analysis of enriched DEGs
Genes (5): NHSL3, SEMA3D, CBS, KPNA1, HMGA2

Column: mmc3.xlsx-fdr_cc_mm-Unnamed_147
Caption: BiNGO analysis of enriched DEGs
Genes (7): FAM241B, BMF, MCRIP1, ISG15, SEMA3B, MYLIP, RABL2B

Column: mmc3.xlsx-fdr_cc_mm-Unnamed_148
Caption: BiNGO analysis of enriched DEGs
Genes (7): KDSR, FBXO32, FAM241B, PRR5L, BMP6, S100A2, TOP2B

Column: mmc3.xlsx-fdr_cc_mm-Unnamed_149
Caption: BiNGO analysis of enriched DEGs
Genes (5): HIP1, PTK2B, NT5DC2, ISG20, CD276

Column: mmc3.xlsx-fdr_cc_mm-Unnamed_150
Caption: BiNGO analysis of enriched DEGs
Genes (5): TENM3, BNIP2, BMP2, FZR1, FOXP1

Column: mmc3.xlsx-fdr_cc_mm-Unnamed_151
Caption: BiNGO analysis of enriched DEGs
Genes (5): PHF13, NBDY, FAM227A, MAPK6, SLC44A2

Column: mmc3.xlsx-fdr_cc_mm-Unnamed_152
Caption: BiNGO analysis of enriched DEGs
Genes (6): ZFAND2A, POLE4, NEK6, TAB1, ZNF503, OLFM1

Column: mmc3.xlsx-fdr_cc_mm-Unnamed_153
Caption: BiNGO analysis of enriched DEGs
Genes (7): MAL2, CITED4, RCAN3, ADGRD1, MAPK4, ACAP3, NEK7

Column: mmc3.xlsx-fdr_cc_mm-Unnamed_154
Caption: BiNGO analysis of enriched DEGs
Genes (8): MROH6, FRMD6, HTR1D, ACTC1, SIPA1L3, RNF181, SASH1, PICALM

Column: mmc3.xlsx-fdr_cc_mm-Unnamed_155
Caption: BiNGO analysis of enriched DEGs
Genes (6): MYO15B, REPS1, GSK3B, RABL2B, BAK1, MEOX1

Column: mmc3.xlsx-fdr_cc_mm-Unnamed_156
Caption: BiNGO analysis of enriched DEGs
Genes (7): FUZ, IRX5, SNED1, ROBO1, S100A3, ERCC1, HAGHL

Column: mmc3.xlsx-fdr_cc_mm-Unnamed_158
Caption: BiNGO analysis of enriched DEGs
Genes (8): DNER, RNPEPL1, HPS5, ERCC6, LAMC3, TXNRD1, ADGRD1, ROR2

Column: mmc3.xlsx-fdr_cc_mm-Unnamed_159
Caption: BiNGO analysis of enriched DEGs
Genes (7): TRABD2B, LRRCC1, MTCL1, OTUD1, SH3YL1, FBXO32, EFL1

Column: mmc3.xlsx-fdr_cc_mm-Unnamed_160
Caption: BiNGO analysis of enriched DEGs
Genes (5): MYO15B, RAB8B, OTUD3, ARHGEF10L, PLCL2

Column: mmc3.xlsx-fdr_cc_mm-Unnamed_161
Caption: BiNGO analysis of enriched DEGs
Genes (5): ZCCHC24, KLF4, PFKFB2, INAFM1, IPO13

Column: mmc3.xlsx-fdr_cc_mm-Unnamed_162
Caption: BiNGO analysis of enriched DEGs
Genes (7): VAV3, PPP1R9A, SAMTOR, CDA, FBXO30, PTPN14, RNASEH2C

Column: mmc3.xlsx-fdr_cc_mm-Unnamed_163
Caption: BiNGO analysis of enriched DEGs
Genes (6): TSACC, BCL7A, ASS1, IGSF10, STRADB, SMC5

Column: mmc3.xlsx-fdr_cc_mm-Unnamed_164
Caption: BiNGO analysis of enriched DEGs
Genes (7): SP2, PDE7B, HEG1, TIMM17B, NPIPB15, ENOX1, TROAP

Column: mmc3.xlsx-fdr_cc_mm-Unnamed_165
Caption: BiNGO analysis of enriched DEGs
Genes (6): ELK3, CNPPD1, FOXO6, NOXA1, MARCKS, CPVL

Column: mmc3.xlsx-fdr_cc_mm-Unnamed_166
Caption: BiNGO analysis of enriched DEGs
Genes (7): MNMIP1, FOXO4, PARP9, HPSE, OTUD1, EPS8, ZNF385A

Column: mmc3.xlsx-fdr_cc_mm-Unnamed_167
Caption: BiNGO analysis of enriched DEGs
Genes (7): OTUD3, DDX59, EXO5, ZSCAN31, CROCC, FHIT, NIT2

Column: mmc3.xlsx-fdr_cc_mm-Unnamed_169
Caption: BiNGO analysis of enriched DEGs
Genes (6): WDR90, PLA2G4A, GLIS2, SNAP25, UGDH, ESF1

Column: mmc3.xlsx-fdr_cc_mm-Unnamed_170
Caption: BiNGO analysis of enriched DEGs
Genes (7): ZMIZ2, CTIF, ONECUT2, ALDH5A1, SMIM10, FOLR1, DARS2

Column: mmc3.xlsx-fdr_cc_mm-Unnamed_171
Caption: BiNGO analysis of enriched DEGs
Genes (6): PABIR3, SSTR1, MYORG, MPND, STK36, ITGB5

Column: mmc3.xlsx-fdr_cc_mm-Unnamed_172
Caption: BiNGO analysis of enriched DEGs
Genes (6): HSF2BP, PHACTR4, TLR3, MASTL, MTCL1, DSEL

Column: mmc3.xlsx-fdr_cc_mm-Unnamed_173
Caption: BiNGO analysis of enriched DEGs
Genes (6): AP1S3, ECE1, MDN1, DDX60L, RCN3, MATN2

Column: mmc3.xlsx-fdr_cc_mm-Unnamed_176
Caption: BiNGO analysis of enriched DEGs
Genes (7): IRF7, MBNL2, VPS9D1, GLUL, PPP6R2, ZDHHC23, MYPOP

Column: mmc3.xlsx-fdr_cc_mm-Unnamed_177
Caption: BiNGO analysis of enriched DEGs
Genes (7): RBPMS, AFAP1, EXO5, CIAO2A, NOL9, SOX4, TMEM255B

Column: mmc3.xlsx-fdr_cc_mm-Unnamed_178
Caption: BiNGO analysis of enriched DEGs
Genes (5): ATG4A, GFPT2, TRIM69, GDPD5, TNS2

Column: mmc3.xlsx-fdr_cc_mm-Unnamed_179
Caption: BiNGO analysis of enriched DEGs
Genes (5): SRD5A3, BLVRA, AGFG2, SMIM19, NKD2

Column: mmc3.xlsx-fdr_cc_mm-Unnamed_180
Caption: BiNGO analysis of enriched DEGs
Genes (7): COBL, FAAP100, LIMA1, CREB5, SMIM10, ZC2HC1A, B3GALT6

Column: mmc3.xlsx-fdr_cc_mm-Unnamed_182
Caption: BiNGO analysis of enriched DEGs
Genes (7): NEO1, PTPRE, ACSL1, HECW2, GIGYF1, EMC4, LAMA5

Column: mmc3.xlsx-fdr_cc_mm-Unnamed_183
Caption: BiNGO analysis of enriched DEGs
Genes (6): TUBGCP6, MTUS1, APBB2, NEMP2, RBM47, HECW1

Column: mmc3.xlsx-fdr_cc_mm-Unnamed_184
Caption: BiNGO analysis of enriched DEGs
Genes (6): MDM4, LAMA1, MAP1A, BCAS4, DNAJC6, NT5M

Column: mmc3.xlsx-fdr_cc_mm-Unnamed_187
Caption: BiNGO analysis of enriched DEGs
Genes (6): SPACA6, SAXO6, MALL, VPS9D1, PTHLH, SUSD5

Column: mmc3.xlsx-fdr_cc_mm-Unnamed_188
Caption: BiNGO analysis of enriched DEGs
Genes (7): FHL3, METTL27, PTGES, OTULINL, RAB40B, KANSL1L, TMEM255B

Column: mmc3.xlsx-fdr_cc_mm-Unnamed_189
Caption: BiNGO analysis of enriched DEGs
Genes (7): ITGA2, ZNF397, ARRB1, EMC7, TAF1A, IGSF8, AHDC1

Column: mmc3.xlsx-fdr_cc_mm-Unnamed_191
Caption: BiNGO analysis of enriched DEGs
Genes (7): TMBIM6, ZNF875, TRABD, CFH, SH3BGR, CCN5, EPS8L1

Column: mmc3.xlsx-fdr_cc_mm-Unnamed_193
Caption: BiNGO analysis of enriched DEGs
Genes (6): SDSL, GINS4, PPM1H, CERS1, LAMB3, MAOA

Column: mmc3.xlsx-fdr_cc_mm-Unnamed_194
Caption: BiNGO analysis of enriched DEGs
Genes (7): SORBS2, HMG20B, ANAPC10, SPACA9, GALNT2, LENG8, TSHZ1

Column: mmc3.xlsx-fdr_cc_mm-Unnamed_196
Caption: BiNGO analysis of enriched DEGs
Genes (6): LENG8, MPP7, PLAC8, TSHZ2, ATP2B1, EDIL3

Column: mmc3.xlsx-fdr_cc_mm-Unnamed_199
Caption: BiNGO analysis of enriched DEGs
Genes (5): IGF2BP1, DGCR2, INPP5B, FCMR, EEPD1

Column: mmc3.xlsx-fdr_cc_mm-Unnamed_201
Caption: BiNGO analysis of enriched DEGs
Genes (6): VEZF1, SVBP, SAMTOR, RILP, INPP5E, CGA

Column: mmc3.xlsx-fdr_cc_mm-Unnamed_202
Caption: BiNGO analysis of enriched DEGs
Genes (6): NAA16, E2F7, FOXL2, PHC1, COMT, BEND3

Column: mmc3.xlsx-fdr_cc_mm-Unnamed_203
Caption: BiNGO analysis of enriched DEGs
Genes (6): S100P, AFAP1L1, CCDC28B, INPP5K, MROH6, TRIM45

Column: mmc3.xlsx-fdr_cc_mm-Unnamed_205
Caption: BiNGO analysis of enriched DEGs
Genes (7): BEND6, CPVL, GIGYF1, HOMER2, PCDH7, H2AC8, H3C2

Column: mmc3.xlsx-fdr_cc_mm-Unnamed_206
Caption: BiNGO analysis of enriched DEGs
Genes (6): HAX1, RPL26L1, MEX3C, CDR2, TBX3, MTLN

Column: mmc3.xlsx-fdr_cc_mm-Unnamed_208
Caption: BiNGO analysis of enriched DEGs
Genes (6): EHD1, MNMIP1, RPL39L, VIT, GSTZ1, LMO1

Column: mmc3.xlsx-fdr_cc_mm-Unnamed_209
Caption: BiNGO analysis of enriched DEGs
Genes (7): NUS1, SLC25A4, DENND2B, GABPB2, EHD2, SZT2, MYO1E

Column: mmc3.xlsx-fdr_cc_mm-Unnamed_210
Caption: BiNGO analysis of enriched DEGs
Genes (7): NPIPB4, NMB, TSPAN15, AHDC1, PHYH, MEX3A, BACH1

Column: mmc3.xlsx-fdr_cc_mm-Unnamed_211
Caption: BiNGO analysis of enriched DEGs
Genes (7): PINK1, PABPC1L, PPP1R15B, ADI1, LMO4, NUB1, CARMIL2

Column: mmc3.xlsx-fdr_cc_mm-Unnamed_212
Caption: BiNGO analysis of enriched DEGs
Genes (7): CEP83, DENND2B, STAC, NOP53, KAZN, MYC, NDUFB9

Column: mmc3.xlsx-fdr_cc_mm-Unnamed_213
Caption: BiNGO analysis of enriched DEGs
Genes (7): ZNF852, CCDC61, STK11IP, CEP89, CDPF1, COL15A1, ZXDB

Column: mmc3.xlsx-fdr_cc_mm-Unnamed_214
Caption: BiNGO analysis of enriched DEGs
Genes (7): CREB3L2, ALG12, MYORG, NOP53, CDKN1A, INSR, PCOLCE2

Column: mmc3.xlsx-fdr_cc_mm-Unnamed_215
Caption: BiNGO analysis of enriched DEGs
Genes (6): RTTN, NPIPB5, BTG1, RECK, PPM1L, ATP1B3

Column: mmc3.xlsx-fdr_cc_mm-Unnamed_216
Caption: BiNGO analysis of enriched DEGs
Genes (6): SMG9, JUNB, ANKEF1, CERK, ANXA10, USH1C

Column: mmc3.xlsx-fdr_cc_mm-Unnamed_217
Caption: BiNGO analysis of enriched DEGs
Genes (7): IER3, PHF7, MT1X, PPM1H, DHFR2, AP5B1, NMI

Column: mmc3.xlsx-fdr_cc_mm-Unnamed_218
Caption: BiNGO analysis of enriched DEGs
Genes (6): LDLRAD4, STAM, LYST, ZMYND8, ZNF165, NTN4

Column: mmc3.xlsx-fdr_cc_mm-Unnamed_219
Caption: BiNGO analysis of enriched DEGs
Genes (5): PARD6G, OGFOD3, VSIG10, ZNF160, ICAM5

Column: mmc3.xlsx-fdr_cc_mm-Unnamed_220
Caption: BiNGO analysis of enriched DEGs
Genes (7): C1QTNF6, NUDT5, PARP14, DAPK2, LOX, FURIN, MT1X

Column: mmc3.xlsx-fdr_cc_mm-Unnamed_221
Caption: BiNGO analysis of enriched DEGs
Genes (7): PEA15, MYADM, IL27RA, PARP12, UBE2L6, LRP3, SOX13

Column: mmc3.xlsx-fdr_cc_mm-Unnamed_222
Caption: BiNGO analysis of enriched DEGs
Genes (7): TIMP3, SYTL5, PARP10, CXXC5, H2BC5, DDX60L, ICAM1

Column: mmc3.xlsx-fdr_cc_mm-Unnamed_223
Caption: BiNGO analysis of enriched DEGs
Genes (5): SLC25A27, FBLN7, LGALS3, CIC, LDLRAD4

Column: mmc3.xlsx-fdr_cc_mm-Unnamed_224
Caption: BiNGO analysis of enriched DEGs
Genes (5): KIAA0930, IDI1, TIMP4, NCEH1, MT2A

Column: mmc3.xlsx-fdr_cc_mm-Unnamed_225
Caption: BiNGO analysis of enriched DEGs
Genes (7): SLC25A29, RINL, CPED1, GRAMD2B, NMU, LRMDA, PMEL

Column: mmc3.xlsx-fdr_cc_mm-Unnamed_226
Caption: BiNGO analysis of enriched DEGs
Genes (7): IFT81, TRIM29, COPZ2, ANP32E, MT2A, PXK, IFI16

Column: mmc3.xlsx-fdr_cc_mm-Unnamed_227
Caption: BiNGO analysis of enriched DEGs
Genes (7): PEG10, CDYL2, TRMT13, SLITRK4, GPR161, PXN, RINL

Column: mmc3.xlsx-fdr_cc_mm-Unnamed_228
Caption: BiNGO analysis of enriched DEGs
Genes (7): CHRNA9, H4C8, ANPEP, PPP2R1B, HADHB, YME1L1, BEND3

Column: mmc3.xlsx-fdr_cc_mm-Unnamed_229
Caption: BiNGO analysis of enriched DEGs
Genes (5): FBLN1, PIEZO2, GCHFR, TRMT11, CCL2

Column: mmc3.xlsx-fdr_cc_mm-Unnamed_232
Caption: BiNGO analysis of enriched DEGs
Genes (6): SPA17, SH3KBP1, KIFC2, FTCDNL1, ATP9A, HRH1

Column: mmc3.xlsx-fdr_cc_mm-Unnamed_234
Caption: BiNGO analysis of enriched DEGs
Genes (6): FBXO2, UAP1L1, EPB41L4A, SH2B1, GAS1, S100A16

Column: mmc3.xlsx-fdr_cc_mm-Unnamed_235
Caption: BiNGO analysis of enriched DEGs
Genes (6): BEND6, KCNK15, GLIPR2, RAD21, UQCC2, PLEKHO1

Column: mmc3.xlsx-fdr_cc_mm-Unnamed_236
Caption: BiNGO analysis of enriched DEGs
Genes (6): CCDC78, CYB5B, IDH1, PLIN2, CHST13, BCS1L

Column: mmc3.xlsx-fdr_cc_mm-Unnamed_237
Caption: BiNGO analysis of enriched DEGs
Genes (7): S100A14, TPD52L1, ANGPTL4, PRMT6, MFSD12, TMEM52B, SEPSECS

Column: mmc3.xlsx-fdr_cc_mm-Unnamed_238
Caption: BiNGO analysis of enriched DEGs
Genes (7): NELL2, MANBA, PHYKPL, MGLL, ZNF148, GAREM2, TLX3

Column: mmc3.xlsx-fdr_cc_mm-Unnamed_240
Caption: BiNGO analysis of enriched DEGs
Genes (7): ADGRB2, ZNF611, PXMP4, S100A11, GRAMD1A, MFSD12, NOG

Column: mmc3.xlsx-fdr_cc_mm-Unnamed_241
Caption: BiNGO analysis of enriched DEGs
Genes (6): LRP10, NFIX, S100A10, CRISPLD2, SMAP2, RHOF

Column: mmc3.xlsx-fdr_cc_mm-Unnamed_242
Caption: BiNGO analysis of enriched DEGs
Genes (6): NIBAN1, ZCCHC2, GAREM2, PTPN2, MT1F, FZD1

Column: mmc3.xlsx-fdr_cc_mm-Unnamed_243
Caption: BiNGO analysis of enriched DEGs
Genes (7): ATOSB, GAREM1, ZNF142, MT1G, IGFN1, DHFR2, KLHDC9

Column: mmc3.xlsx-fdr_cc_mm-Unnamed_244
Caption: BiNGO analysis of enriched DEGs
Genes (7): ADGRB2, PLEKHB2, TNNT1, DNAH17, KDM5B, PAPSS2, FAM76A

Column: mmc3.xlsx-fdr_cc_mm-Unnamed_246
Caption: BiNGO analysis of enriched DEGs
Genes (6): ALDOC, FZD7, HSBP1L1, PRXL2B, TRIM11, UBE2L6

Column: mmc3.xlsx-fdr_cc_mm-Unnamed_247
Caption: BiNGO analysis of enriched DEGs
Genes (7): MT1G, MT1E, ZDHHC8, SOWAHC, GPNMB, RHOV, BRAF

Column: mmc3.xlsx-fdr_cc_mm-Unnamed_248
Caption: BiNGO analysis of enriched DEGs
Genes (6): FAM76A, NUMBL, MAPT, IFI35, SLC16A13, YBX2

Column: mmc3.xlsx-fdr_cc_mm-Unnamed_250
Caption: BiNGO analysis of enriched DEGs
Genes (7): MBNL3, CASP9, PPP5C, IFI6, EPAS1, ALPK1, RCC1

Column: mmc3.xlsx-fdr_mf_pp-Unnamed_5
Caption: BiNGO analysis of enriched DEGs
Genes (5): C4BPB, SELENOW, POPDC3, IER5, DSEL

Column: mmc3.xlsx-fdr_mf_pp-Unnamed_6
Caption: BiNGO analysis of enriched DEGs
Genes (8): TAGLN, JUNB, PIP5KL1, ELMO3, TMEM92, CLDN1, CAMSAP3, ZNF428

Column: mmc3.xlsx-fdr_mf_pp-Unnamed_9
Caption: BiNGO analysis of enriched DEGs
Genes (6): UBASH3B, MBNL2, LACTB, ZNF420, RAI14, GREB1L

Column: mmc3.xlsx-fdr_mf_pp-Unnamed_10
Caption: BiNGO analysis of enriched DEGs
Genes (8): UBASH3B, NEXN, CD276, FBLN7, DAPK2, EFHD1, NABP1, FAM110C

Column: mmc3.xlsx-fdr_mf_pp-Unnamed_11
Caption: BiNGO analysis of enriched DEGs
Genes (5): PXMP4, NEDD9, AKT2, PXK, SOX13

Column: mmc3.xlsx-fdr_mf_pp-Unnamed_12
Caption: BiNGO analysis of enriched DEGs
Genes (7): INSL4, CPA4, NAPG, WDR90, FAM110C, AKNA, AFAP1

Column: mmc3.xlsx-fdr_mf_pp-Unnamed_13
Caption: BiNGO analysis of enriched DEGs
Genes (6): PIEZO2, AMOTL2, ALS2CL, C5AR2, PASK, PLEKHG4
